Paper: PMC9170766
Source: Rummagene, which extracts columns of genes from supplementary tables. Genes are given as human symbols even where the study used another organism, and not in the table's order.

Column: mmc29.xlsx-Table_S14-Unnamed_2
Caption: Supplementary Table S14Overview of functionally predictive resource for 5841 unknown protein isoforms
Genes (2056): A2ML1, AACS, AAK1, AAMP, AANAT, AARS1, AARSD1, ABCA7, ABCA9, ABCB1, ABCB10, ABCB4, ABCB5, ABCB7, ABCC1, ABCC10, ABCF1, ABCF2, ABHD10, ABHD14B, ABI2, ABI3, ABI3BP, ABLIM2, ABLIM3, ACAA1, ACACA, ACAD8, ACAD9, ACAN, ACAP2, ACBD3, ACBD7, ACOT1, ACOT12, ACOT2, ACOT4, ACOT7, ACOT9, ACP2, ACP3, ACSBG1, ACSF3, ACSM4, ACTN1, ACTRT1, ACYP2, ADAM10, ADAM21, ADAP1, ADCY1, ADCY5, ADCY7, ADCY9, ADGB, ADGRB1, ADGRL1, ADH7, ADHFE1, ADISSP, ADPGK, ADRM1, ADSS1, AFAP1L2, AFG3L2, AGAP2, AGAP3, AGL, AGPAT3, AHR, AIF1L, AIFM1, AJM1, AKAP7, AKR1C3, AKT2, ALAS1, ALB, ALCAM, ALDH1A2, ALDH1A3, ALDH3A2, ALDH3B2, ALDH8A1, ALDOA, ALDOB, ALG13, ALG5, ALKBH5, ALOX5, ALPI, ALPL, ALS2CL, ALYREF, AMBP, AMOTL2, ANAPC2, ANK2, ANK3, ANKLE2, ANKRD2, ANKRD26, ANKRD42, ANKRD45, ANKS3, ANO1, ANP32B, ANP32E, ANPEP, ANXA5, AOC3, AP2M1, AP3B2, AP3D1, AP3S1, AP4M1, APBA2, APOA1, APOD, AQR, ARB2A, ARF5, ARFGAP1, ARHGAP10, ARHGAP17, ARHGAP36, ARHGAP9, ARHGDIB, ARHGEF1, ARHGEF25, ARHGEF6, ARID1A, ARIH1, ARMC8, ARMCX3, ARSB, ARSD, ARX, ASAP2, ASAP3, ASB2, ASCC2, ASIC1, ASPRV1, ASPSCR1, ATAD3B, ATE1, ATG4A, ATG5, ATP11B, ATP1A1, ATP1A2, ATP1B4, ATP2B2, ATP2B3, ATP5F1B, ATP5PD, ATP6V0A1, ATP8A2, ATP8B2, ATP9A, ATP9B, ATPAF1, B4GALNT1, B4GALT4, B9D1, BABAM2, BACE2, BAD, BAG1, BAG3, BANP, BARD1, BAZ2A, BBS7, BCAT1, BCHE, BCL2L2, BCL7A, BDH1, BICRA, BIRC2, BLOC1S2, BMERB1, BMP2K, BNIP3, BORCS5, BPGM, BPHL, BPTF, BRAF, BRD3, BRWD1, BSG, BTAF1, BTBD17, BTBD19, BTF3, BTF3L4, BUD13, BUD31, BZW2, C17orf107, C1GALT1C1, C1orf122, C2orf69, C5orf22, C7orf25, CA1, CA13, CA2, CA8, CACHD1, CACNA2D4, CACNG3, CACNG8, CACTIN, CAD, CADM1, CADPS, CALHM2, CALHM5, CAMK2A, CAMK2B, CAMSAP2, CAMSAP3, CAP2, CAPN2, CAPS, CARMIL2, CASP3, CASP4, CBARP, CBR1, CBS, CBY2, CC2D1B, CCDC117, CCDC127, CCDC134, CCDC22, CCDC40, CCDC85A, CCNB1IP1, CCNDBP1, CCNT2, CCS, CCT5, CD151, CD247, CD36, CD44, CDC42SE2, CDC50A, CDH2, CDH3, CDH4, CDH8, CDK11B, CDK13, CDK17, CDK5RAP3, CDK6, CDV3, CELA3A, CELA3B, CELF2, CELSR1, CELSR3, CENPE, CENPV, CEP170, CEP57, CERT1, CES1, CETN2, CFAP70, CFL1, CGGBP1, CHAMP1, CHCHD5, CHD5, CHERP, CHI3L1, CHM, CHN1, CHODL, CHP1, CHPF2, CHRDL2, CHSY1, CIAO1, CIAO2A, CIAO2B, CIAPIN1, CIB1, CINP, CISD3, CKB, CKM, CKS1B, CLASP1, CLDN3, CLEC16A, CLEC18C, CLIP2, CLIP3, CLK3, CLPB, CLPTM1L, CLSTN1, CLTA, CLYBL, CMBL, CMC1, CMPK1, CMTR1, CNDP2, CNGA1, CNGA3, CNKSR3, CNN2, CNNM2, CNOT10, CNOT7, CNPY4, CNST, CNTN3, CNTNAP1, COA3, COA4, COA5, COBL, COG3, COG4, COG6, COL11A1, COL15A1, COL18A1, COL1A1, COL22A1, COL25A1, COL2A1, COL3A1, COL4A6, COL6A1, COL6A2, COL6A6, COL9A3, COMMD1, COPG1, COPS4, COPS7A, COPS7B, COPZ2, COQ10A, COQ7, COQ8B, CORO1C, CORO6, CORO7, COX11, COX15, COX19, COX20, COX4I1, COX4I2, COX5A, COX6A2, COX6C, COX7A2L, COX7C, CP, CPNE2, CPNE4, CPQ, CPSF1, CPT1C, CRACR2A, CRADD, CRIPT, CRISPLD2, CRMP1, CRTAP, CRTC1, CRTC3, CSE1L, CSF1R, CSMD2, CSNK1D, CSNK2B, CSTF3, CTDNEP1, CTDSPL2, CTF1, CTNNB1, CTNNBL1, CTNND2, CTRB2, CTSZ, CTTN, CTU2, CUEDC2, CUL3, CUL4B, CUX1, CWC25, CXCR1, CYB561A3, CYB561D2, CYB5D2, CYB5R3, CYB5R4, CYBB, CYC1, CYP20A1, CYP21A2, CYP27B1, CYP2A13, CYP2C18, CYP2F1, CYP2J2, CYP2S1, CYP2U1, CYP39A1, CYP3A4, CYP46A1, CYP4B1, CYP4F22, CYP4V2, CYP7B1, DACT3, DAGLB, DAP, DAPK1, DAPK2, DAPK3, DARS2, DBN1, DCAF6, DCBLD2, DCLK1, DCN, DCPH1, DCTN5, DCX, DCXR, DDI2, DDX1, DDX21, DDX23, DDX39B, DDX3X, DDX4, DDX47, DEF6, DEK, DENND1B, DENND2C, DENND3, DEPTOR, DGKB, DGKZ, DHCR7, DHODH, DIP2C, DIPK2A, DLG3, DLG4, DLGAP4, DMAP1, DMRT2, DNAAF3, DNAH12, DNAH2, DNAJB1, DNAJB6, DNAJC1, DNAJC11, DNAJC25, DNAJC5, DNM1, DNM1L, DNMBP, DOCK10, DOCK4, DOCK6, DOCK7, DOP1A, DPEP2, DPEP3, DPF3, DPH1, DPH6, DPP10, DPP7, DPP8, DPP9, DPYSL4, DRC1, DSP, DST, DTNA, DUSP15, DUSP22, DYNC1H1, DYNLT2B, DYSF, EDC4, EEA1, EEF1A1, EEF1B2, EEF1D, EEIG1, EFNB1, EFR3A, EGFLAM, EHBP1L1, EHD1, EHD3, EIF1AY, EIF2AK4, EIF2B3, EIF2B4, EIF2B5, EIF3B, EIF3C, EIF3G, EIF3H, EIF4B, EIF4G3, ELAC2, ELAVL2, ELAVL4, ELK1, ELK4, ELMO2, ELMOD2, ELP3, ELP6, EMC1, EMD, EML1, EML2, ENAH, ENDOV, ENO1, ENPEP, ENTPD1, ENTR1, EPB41L3, EPB41L4A, EPHB1, EPN3, EPRS1, EPS15L1, ERBB3, ERC1, ERCC6L2, ERLIN1, ERP44, ESRRB, ESRRG, ETNPPL, EVA1A, EVI5, EVL, EWSR1, EXOC3, EXOC6, EXOC6B, EXOSC5, EXOSC6, EXTL3, F8A1, F9, FABP3, FADS6, FAF2, FAHD1, FAM107B, FAM120A, FAM120B, FAM120C, FAM13A, FAM171A2, FAM180B, FAM241A, FAM89B, FARP1, FAT3, FBLN1, FBXO22, FBXO40, FBXW2, FBXW8, FDX2, FERMT2, FEZ1, FGD3, FGD4, FGF12, FGF2, FGFR3, FGGY, FGL1, FGR, FHIP1B, FHL1, FHL2, FIG4, FILIP1, FIP1L1, FKBP10, FKBP3, FKBP5, FKBP9, FLAD1, FLNB, FLOT2, FLT1, FN1, FNBP1, FNTA, FOCAD, FOXF2, FOXP4, FPGT-TNNI3K, FREM2, FRMD3, FRMD4A, FRMD5, FRMPD2, FRRS1L, FRY, FRYL, FSD1L, FSTL4, FTCDNL1, FTO, FUBP1, FUNDC2, FXR2, FYN, FZD1, GABRA3, GABRB2, GABRD, GAK, GALNT14, GALNT16, GALNT17, GALNT7, GAN, GBA3, GBE1, GCSH, GDA, GDPD3, GET4, GFPT2, GFRA3, GGA1, GID8, GIPC1, GLB1, GLB1L, GLB1L2, GLMN, GLOD4, GLOD5, GLYR1, GMFG, GMPPA, GNA12, GNAS, GNAT3, GNB5, GNG2, GNL1, GNL2, GNPAT, GNPTAB, GOLGA7B, GOLM2, GOLPH3, GPHRB, GPM6A, GPR107, GPR108, GPRC5C, GPSM1, GRAMD1A, GRAMD1B, GRAMD2A, GRAMD2B, GREB1, GRHPR, GRIK5, GRIN3A, GRK6, GRM1, GRM2, GRM5, GSN, GSR, GSTA3, GSTA5, GSTCD, GSTM1, GSTM2, GSTM4, GSTM5, GSTO1, GSTO2, GSTP1, GSTT1, GSTZ1, GTF2IRD2, GTPBP3, GTPBP4, GTPBP6, GUCA1A, GUCY1B1, GUSB, H1-0, H1-10, H1-2, H1-4, H1-5, H2AC18, H2AX, H2AZ2, H2BC12, H2BC26, H4C7, HAAO, HACD1, HACD4, HADHA, HAGH, HAPLN2, HARS2, HAUS4, HBA1, HBB, HCFC1, HCK, HCN3, HDAC1, HDAC7, HECTD1, HECTD3, HECTD4, HEMK2, HERC4, HERPUD1, HEXIM2, HFE, HGSNAT, HIRA, HLA-A, HLA-B, HLA-C, HLA-DQA1, HLA-DQB1, HLA-DRB1, HLA-DRB4, HM13, HMCN2, HMGB3, HNF1A, HNRNPC, HNRNPDL, HNRNPK, HNRNPR, HNRNPU, HNRNPUL1, HOMER3, HOOK1, HPCA, HPD, HPX, HRAS, HS6ST1, HSCB, HSD17B10, HSD17B11, HSD17B6, HSF5, HSPA1A, HSPA8, HTRA2, HTRA4, HYCC2, HYI, HYPK, ICAM5, IDH1, IDO2, IFIT5, IFT122, IFT27, IFT70A, IFT81, IFT88, IGF1R, IGF2BP2, IGF2BP3, IGFBP5, IGFBP6, IGLON5, IKBIP, IKBKG, IKZF4, IL17RC, IL1RN, ILF2, ILF3, IMPA1, IMPDH2, INF2, ING4, INO80B, INPP5A, INPP5D, INTS15, INTS7, IPO9, IRAG2, IRF2BP2, ISCA1, ISCU, ISG20, ISY1, ISYNA1, ITCH, ITGA1, ITGA10, ITGA3, ITGA5, ITGA7, ITGA9, ITGAD, ITGAM, ITGB4, ITK, ITPR2, ITSN2, IYD, IZUMO4, JCHAIN, KALRN, KAZN, KBTBD11, KBTBD7, KCNA4, KCNAB2, KCNC1, KCNC2, KCNC4, KCNH4, KCNH7, KCNK17, KCNN3, KCNQ2, KCP, KCTD14, KDELR2, KDM4A, KHDRBS3, KIAA0930, KIDINS220, KIF13B, KIF17, KIF1A, KIF26B, KIF2A, KIF3C, KIRREL1, KLC3, KLHDC4, KLHL29, KMT2D, KNTC1, KRT13, KRT14, KRT18, KRT34, KRT7, KRT71, KRT74, KRT75, KRT83, KRT85, L1CAM, LAMA2, LAMA5, LAMB3, LAMC1, LAMP2, LAP3, LARP1, LARP7, LAS1L, LBH, LCAT, LDAF1, LDB3, LDHAL6A, LDHB, LDHD, LDLR, LDLRAP1, LETMD1, LGI2, LIFR, LIMCH1, LIPG, LLGL1, LLGL2, LMAN2L, LMLN, LMO7, LNX1, LOXL2, LOXL3, LOXL4, LPAR1, LPCAT2, LPGAT1, LPP, LRBA, LRP1, LRRC4, LRRC59, LRRFIP1, LRRFIP2, LSAMP, LSM12, LSM4, LSR, LSS, LTBP1, LTBP4, LTV1, LUC7L2, LY6H, LY75, LYN, LYNX1, LYRM4, LYST, LYZL2, MACF1, MACROD2, MACROH2A2, MAD1L1, MAF, MAGEB18, MAGED2, MAGED4, MAMDC2, MAMDC4, MAML2, MAN1C1, MAOA, MAP1A, MAP1B, MAP2K3, MAP2K5, MAP2K6, MAP2K7, MAP3K13, MAP3K15, MAP3K2, MAP3K3, MAP3K7, MAP4K4, MAP7D1, MAP7D2, MAPK11, MAPK13, MAPK3, MAPRE2, MAPRE3, MAPT, MARCKS, MARCKSL1, MARK1, MARK2, MARK3, MARK4, MARVELD1, MARVELD2, MATN1, MATN2, MAZ, MB, MBD2, MBD3, MBLAC1, MBP, MCAT, MCCC1, MCF2L, MCM4, MCM5, MCM7, MCTS1, MDH1, MDH2, MDN1, ME2, MECOM, MECP2, MECR, MED20, MEF2A, MEF2D, MEIOC, MEIS2, MEIS3, METAP1D, METTL16, METTL26, METTL27, MEX3C, MFAP4, MFAP5, MFF, MGA, MIA2, MICAL2, MID1, MIDEAS, MIEF1, MIPEP, MIX23, MLF1, MMAA, MMP14, MMP16, MMP17, MOB1B, MOB3A, MOCS1, MOCS2, MOGAT1, MPDU1, MPG, MPO, MPP1, MRC1, MRC2, MRFAP1L1, MRGPRF, MRPL21, MRPL37, MRPL45, MRPL53, MRPL54, MRPL57, MRPL58, MRPS14, MRPS21, MRPS6, MRTFA, MSR1, MST1, MT-ND4, MTCL3, MTHFD2L, MTHFS, MTMR1, MTMR12, MTMR6, MTPAP, MTSS1, MTSS2, MTUS1, MUC3A, MUC5AC, MVB12A, MVB12B, MVK, MXD4, MYH10, MYH11, MYH14, MYH4, MYH9, MYL1, MYL9, MYLK, MYO15B, MYO18A, MYO1A, MYO1B, MYO1G, MYO1H, MYO5A, MYO5B, MYO9B, MYOM2, MYZAP, MZT2B, NAA10, NAA20, NAA25, NAB2, NADSYN1, NAE1, NAPG, NAT1, NAT14, NAV3, NBAS, NBEAL1, NCAM2, NCAPD2, NCAPH, NCBP1, NCBP2, NCBP2AS2, NCDN, NCKAP1, NCOA2, NCOR1, NDE1, NDUFA2, NDUFAB1, NDUFAF7, NDUFS4, NDUFV2, NEB, NECTIN1, NEDD4L, NEDD8, NEFH, NEFM, NEK10, NEK4, NELL2, NENF, NETO2, NFIB, NFIX, NFU1, NFXL1, NGFR, NHLRC3, NID1, NIF3L1, NIN, NIPSNAP2, NIPSNAP3A, NISCH, NIT2, NLGN2, NLGN4Y, NLK, NME7, NME9, NOA1, NOC2L, NOL3, NOMO2, NOMO3, NONO, NOS1, NOSTRIN, NOTCH3, NOVA1, NOVA2, NPAT, NPHS2, NPLOC4, NPNT, NPR1, NQO2, NR2C2AP, NR3C1, NRAP, NRDC, NRG1, NRIP2, NRK, NRP2, NRXN3, NSF, NSG1, NSL1, NSMCE2, NSUN6, NT5C1B, NTNG1, NTNG2, NTRK2, NUDT1, NUDT16, NUDT21, NUDT4, NUMB, NUP205, NUP37, NUP42, NUP50, NUP54, NUP58, NUTF2, OARD1, OBSCN, OCM, ODR4, OLFM3, OLFML1, OPA1, OPA3, OPN1MW, OPN5, OR10R2, OR51E1, OR5W2, OR6B2, OSBPL1A, OSBPL3, OSBPL7, OSCP1, OVCA2, OXSR1, P2RX1, P2RX4, P3H1, P4HA3, PABPC5, PACC1, PACSIN3, PAK2, PAK3, PALLD, PALM2AKAP2, PANK2, PAPSS2, PARD3, PARG, PARN, PARP3, PATL1, PATZ1, PAX8, PAXIP1, PBDC1, PCBP3, PCCA, PCCB, PCDH15, PCDH7, PCDH8, PCDHA3, PCDHAC2, PCDHB1, PCDHB13, PCDHB15, PCDHGA1, PCDHGA10, PCDHGA12, PCDHGA2, PCDHGA3, PCDHGA9, PCDHGB2, PCDHGB4, PCDHGB5, PCDHGB6, PCDHGB7, PCDHGC3, PCDHGC4, PCDHGC5, PCGF2, PCGF5, PCIF1, PCK2, PCLAF, PCSK1N, PCYT1B, PCYT2, PDCD2, PDCD6, PDCL, PDE3A, PDE3B, PDE4A, PDE4DIP, PDE5A, PDE6B, PDE6D, PDGFRA, PDGFRB, PDHA1, PDK2, PDLIM1, PDLIM4, PDLIM5, PDLIM7, PDPR, PDS5A, PDXDC1, PDXK, PDZD11, PEA15, PELP1, PEPD, PES1, PEX6, PFKFB1, PFKFB3, PFKL, PFKP, PFN1, PFN2, PGAM5, PGK2, PGP, PGS1, PHB1, PHF23, PHF5A, PHGDH, PHKA2, PHLDB1, PHLDB2, PHPT1, PHYH, PI4K2B, PICALM, PIGG, PIGS, PIGU, PIK3R1, PIP4K2B, PIP4K2C, PIP5K1C, PIP5KL1, PIPOX, PKIB, PKLR, PKM, PKN3, PLA2G15, PLCB1, PLCB2, PLCD4, PLCG2, PLCL2, PLCXD1, PLD3, PLEKHA1, PLEKHA5, PLEKHA6, PLEKHB1, PLIN2, PLIN3, PLK1, PLOD3, PLP1, PLPP6, PLS1, PLVAP, PLXDC2, PLXNA2, PLXNA4, PLXNB1, PLXNC1, PM20D1, PNPLA7, PNPLA8, PNPO, POFUT2, POGLUT2, POGLUT3, POLA2, POLB, POLE4, POLR1D, POLR1E, POLR2A, POLR2D, POLR2J2, POMK, POR, PPFIA1, PPFIA2, PPFIA4, PPFIBP1, PPFIBP2, PPIB, PPIE, PPIF, PPIH, PPM1B, PPM1J, PPOX, PPP1R10, PPP1R13B, PPP1R1A, PPP1R2B, PPP2R2C, PPP2R5C, PPP2R5E, PPP3CA, PPP3CC, PPP4R2, PPP5C, PPP6R3, PRAF2, PRDM16, PRDX4, PRELP, PREX1, PRKAB1, PRKACB, PRKAG3, PRKAR2B, PRKCH, PRKCQ, PRKN, PRMT3, PRMT7, PRODH, PRODH2, PRPF38A, PRPF6, PRPS2, PRSS58, PSAT1, PSD2, PSD4, PSMA8, PSMB2, PSMB9, PSMC2, PSMC4, PSMD3, PSME3IP1, PSTPIP1, PTBP2, PTCHD3, PTDSS1, PTEN, PTGDS, PTN, PTP4A3, PTPA, PTPN7, PTPRG, PTPRM, PTPRN2, PTPRR, PTPRS, PTPRZ1, PURG, PUS7, PYCARD, PYCR1, PYROXD2, QPCT, QTGAL, QTMAN, R3HCC1, RAB11FIP5, RAB12, RAB3D, RAB40C, RAB44, RAB6A, RAB7A, RAB8B, RABEP1, RABGAP1, RABGAP1L, RABL2B, RABL3, RABL6, RAC3, RAD21L1, RALGAPA1, RANBP10, RANBP2, RANBP3, RANGAP1, RAP1B, RAP1GAP, RAP1GDS1, RAP2B, RAPGEF1, RAPH1, RARS1, RASL12, RASSF5, RAVER1, RBCK1, RBL1, RBM14, RBM20, RBM23, RBM28, RBM4, RBM46, RBM4B, RBMXL2, RBPMS, RBX1, RCHY1, RDH10, RDH11, RDH16, RELB, RELL1, RELN, REM1, REPIN1, RERE, RETN, RETREG1, REX1BD, RFTN1, RGN, RGS3, RGS7, RHBDD2, RHEB, RHOT2, RHPN2, RIMS1, RIMS2, RIOK2, RIPOR1, RIT2, RMC1, RNF126, RNF170, RNF20, RNF31, RNF39, RNLS, RNPEPL1, RO60, ROBO2, ROM1, RORB, RPGRIP1, RPL10A, RPL18, RPL27A, RPL28, RPL31, RPL32, RPL34, RPL35A, RPL7A, RPL8, RPLP1, RPLP2, RPS13, RPS14, RPS15A, RPS18, RPS19, RPS2, RPS23, RPS24, RPS3A, RPS6, RPS6KA1, RPS6KA5, RPS7, RPS9, RPSA, RRAD, RREB1, RRM1, RRM2, RSBN1, RTCA, RTF1, RTL8B, RTL8C, RTN3, RTN4RL1, RUFY3, RUNX2, RUNX3, RUVBL1, RXRB, S100A2, S100B, SAFB2, SAMD1, SAMD14, SAMD4A, SAMD4B, SAMD9, SAMM50, SAP30BP, SBK2, SBSN, SCAMP1, SCD, SCEL, SCN1B, SCN3A, SCO1, SCRIB, SCUBE2, SDHA, SDHAF4, SDHB, SDK1, SEC11A, SEC14L3, SEC14L4, SEC16B, SEC22B, SEC61A2, SELENOW, SEMA4G, SEMA5A, SEPHS2, SERPINB6, SERPINE1, SERPINE2, SERPINF2, SERPINH1, SESN1, SESN2, SF1, SF3A2, SF3B2, SF3B3, SF3B5, SFXN3, SGCE, SGK2, SGK3, SGSH, SGSM2, SH2B1, SH2D3C, SH2D4A, SH3BGRL2, SH3BGRL3, SH3GL2, SH3TC1, SH3YL1, SHANK3, SHISA4, SHISA7, SHROOM4, SIK2, SIL1, SIMC1, SIRPB2, SIRT5, SIRT6, SIX6, SKIC3, SKIC8, SKP1, SLC12A3, SLC13A3, SLC13A4, SLC13A5, SLC25A10, SLC25A14, SLC25A4, SLC25A5, SLC25A52, SLC2A3, SLC2A8, SLC30A1, SLC33A2, SLC35A4, SLC38A11, SLC38A7, SLC44A3, SLC47A2, SLC4A3, SLC4A5, SLC4A8, SLC67A1, SLC6A11, SLC6A17, SLC6A5, SLC6A6, SLC6A8, SLC7A5, SLC7A6OS, SLC7A8, SLC9A3, SLCO1A2, SLFN14, SLK, SMARCA1, SMARCD1, SMC1A, SMC2, SMC5, SMCHD1, SMCR8, SMOC1, SMOX, SMS, SMTN, SMYD3, SND1, SNIP1, SNRPB, SNRPD2, SNX10, SNX17, SNX6, SNX7, SOD1, SORBS1, SORCS2, SORL1, SPAG9, SPATS2L, SPC24, SPEG, SPG11, SPINK7, SPMIP6, SPOCK1, SPON1, SPRED3, SPTBN2, SRBD1, SRC, SRI, SRPK2, SRPX, SRSF10, SRSF3, SRSF7, SST, ST3GAL5, ST6GAL1, STAB1, STAM, STAT1, STAT5A, STIMATE-MUSTN1, STK10, STK11, STK32B, STK36, STK39, STMN3, STRBP, STRN3, STRN4, STX8, STXBP3, STXBP4, STXBP5, SUB1, SUFU, SUGCT, SUGP1, SULT1B1, SULT1C2, SULT1C3, SUMO1, SUOX, SURF1, SUSD5, SYK, SYN2, SYN3, SYNE1, SYNJ2, SYNJ2BP-COX16, SYP, SYT11, SYTL4, TACC1, TAF12, TAF1C, TAF9, TAGLN3, TALDO1, TAOK2, TARS3, TASOR, TATDN1, TATDN2, TBC1D1, TBC1D10A, TBC1D2, TBC1D20, TBC1D2B, TBC1D4, TBC1D5, TBCA, TBCE, TBCEL, TBCK, TBP, TCAF1, TCAF2, TCERG1, TCF4, TCF7, TCP11L1, TDRD12, TDRD5, TEAD2, TECR, TEKT4, TEKT5, TENM3, TENM4, TENT5A, TESC, TEX12, TEX264, TFEB, TGFB2, TGOLN2, TH, THADA, THBS4, THOC5, THRAP3, THSD4, THUMPD3, TIA1, TIAL1, TIAM1, TIE1, TIGD4, TIMELESS, TIMM23, TIMMDC1, TJAP1, TK2, TLCD3B, TLE3, TLN2, TM4SF1, TM9SF4, TMBIM1, TMCO5A, TMED3, TMED9, TMEM120A, TMEM132B, TMEM132D, TMEM132E, TMEM135, TMEM14C, TMEM161A, TMEM165, TMEM178B, TMEM181, TMEM256, TMEM41A, TMEM43, TMEM50B, TMEM68, TMEM94, TMEM9B, TMF1, TMPO, TMPPE, TMPRSS11A, TMPRSS11B, TMPRSS11D, TMPRSS11E, TMSB4Y, TMT1A, TMT1B, TNC, TNK2, TNNI3K, TNNT2, TNRC6B, TOM1L1, TOMM40, TOMM6, TOMM70, TOP1, TOP1MT, TOR1AIP1, TOR2A, TP53BP1, TP53I11, TPBGL, TPD52L1, TPM1, TPM3, TPP2, TPT1, TRAF3, TRAF3IP3, TRAPPC9, TREX1, TRIAP1, TRIM27, TRIM3, TRIM33, TRIO, TRIP4, TRMT10A, TRMT1L, TRMT61A, TRPS1, TSC22D4, TSEN34, TSEN54, TSFM, TSGA10, TSN, TSPAN15, TSPAN7, TSR1, TSR2, TSTD1, TTC7A, TTC7B, TTC9B, TTN, TTPA, TUBA3E, TUBA4A, TUBB6, TUBG1, TUBG2, TULP3, TXLNA, TXNDC12, TXNDC16, TYMS, U2AF1, UAP1L1, UBA2, UBAC1, UBE2E1, UBE2G1, UBE2G2, UBE2M, UBE2O, UBE2R2, UBE2Z, UBFD1, UBQLN1, UBR3, UBTD1, UCHL1, UCK2, UFSP2, UGGT1, UGT2A1, UGT2A3, UGT2B15, UGT2B7, UMPS, UNC119, UNC5C, UNC5CL, UPF2, UPF3A, UPP2, UQCRB, UQCRC1, UQCRC2, UQCRHL, UQCRQ, USE1, USP28, USP35, USP38, USP40, USP47, USP48, USP9Y, VAPA, VCL, VDAC2, VMA21, VMAC, VMP1, VNN1, VPS35L, VSIG1, VSIG8, VSTM2L, VTI1A, VWA5B2, WAS, WASF1, WASHC3, WASHC5, WBP4, WDFY1, WDR24, WDR33, WDR37, WDR43, WDR45, WDR55, WDR72, WNK1, WNK4, WWC3, WWOX, WWP2, WWTR1, XPNPEP3, XPO5, YAP1, YARS2, YBX1, YES1, YIPF4, YLPM1, YME1L1, YRDC, ZAP70, ZBTB47, ZC3H6, ZDHHC18, ZDHHC20, ZDHHC4, ZDHHC9, ZFAND6, ZFTRAF1, ZFYVE19, ZGPAT, ZKSCAN8, ZMYND8, ZNF143, ZNF326, ZNF362, ZNF503, ZNF525, ZNF532, ZNF555, ZNF593, ZNF654, ZNF830, ZNFX1, ZNG1F, ZW10, ZYG11B
